Paper: PMC12628634
Source: Rummagene, which extracts columns of genes from supplementary tables. Genes are given as human symbols even where the study used another organism, and not in the table's order.

Column: 12935_2025_Article_4051.nxml-Table_3-Direct_target
Genes (16): CCT6A, CDK6, ERN1, EZH2, FGF1, GLS, HK2, HOXA1, ITGA5, MAP3K1, PDE7A, SNAI2, SOX2, TGM2, ZEB2, ZHX1
